Gene lists read by software from the paper's tables and supplementary files (Rummagene). Names were converted to human gene symbols, whatever the organism studied; row order is not kept.

Genes (20): PITPNA BMAL2 LDHA C2orf42 MIA3 NDUFB2 EPS8 ZNF557 RAB7A CADPS2 SLC20A1 ERRFI1 GSK3B STX16 TFG MAP4K4 CBX7 TRIO POLR3H KANK1
Column: pone.0231835.s008.docx-0-Unnamed_0
Caption: **S1 Table**  Genes involved in PPS20.(DOCX)  Click here for additional data file

Paper: PMC7170253
